Paper: PMC11848409
Source: Rummagene, which extracts columns of genes from supplementary tables. Genes are given as human symbols even where the study used another organism, and not in the table's order.

Column: pnas.2423169122.sd03.xlsx-Dataset_S3A-Unnamed_16
Genes (123): MLLT10 KDM3B BRCA1 CIC CRLF2 SETD2 MTOR ARID1B PTMA KMT2D CDKN2A ZNF292 KIT RPL22 PIK3CD PTPRS KDM6A SRP72 PDGFRB IKZF1 ZBTB7A TCF7 SRSF2 WT1 TP53 RAD21 FBXW7 NRAS GATA3 JAK3 INO80E HUWE1 RB1 FCGBP TRRAP STAT5B PTEN IKZF3 SMC2 ZRSR2 SMARCA4 DNMT3A TBL1XR1 SETBP1 SH2B3 FAT1 FLT3 SUZ12 CDKN1B CSF3R JAK2 CREBBP NCOR1 KMT2E NCOR2 CTCF USP9X PDGFRA PTPRC MED12 CNOT1 SMC1A PHF3 ZEB2 IDH2 NOTCH1 CALR STAT5A TET2 KRAS CBL JAK1 EBF1 BRAF AKAP6 RASGRP2 PAX5 ETNK1 MGA SATB1 SPEN DOT1L USP7 KMT2C ZFP36L2 CCND3 RPL5 NF1 DNM2 RARA EZH2 OBSCN DYNC1H1 MYC ARID5B BCORL1 IDH1 ASXL2 DHX15 DDX3X CNOT3 SOS1 KMT2A AFF1 RUNX1 BCOR ARID1A XBP1 TAL1 ATRX PHF6 SACS BOD1L1 IL7R ASXL1 EED EP300 GATA2 ETV6 PTPN11 CHD4 SETD1B BCL11B

Column: pnas.2423169122.sd07.xlsx-Dataset_S7A-Dataset_S7A_The_Abundance_of_Metabolites_and_Level_of_Metabolic_Gene_Expression_for_BC1_BC2_and_BC3_samples_respectively
Genes (600): PPM1J FADS3 SLC25A4 PDE4B GPIHBP1 PRKG2 HPDL RGL1 SOD2 PLA2G4C IRAK2 P4HA2 DDR1 BST1 MLKL FER USP9X PROZ SLC2A5 GSTT2B CA5A SLC12A3 PTPN12 GALNT3 GYG1 OSBPL1A SNRK ATG4D HILPDA HRAS CALM1 CMBL ALDH2 TSTD1 VNN1 CSGALNACT1 ACE CYP4A11 CSAD PSAP PRKAG2 CA6 RPL31 ACSL5 RARG GNAQ GCSH TK2 SCLY PEAK1 PGAP1 LDLR SDHA DGKG PDZD11 CYSLTR2 CYSLTR1 OCRL GNA15 GUCY2C NOL9 SIRT4 P3H3 UCHL1 MTARC1 STARD10 STK32B GNPDA2 SHMT1 PPP1CA PTGS1 STYK1 NAXD DTYMK MPC1 MBOAT1 MERTK STK32C GDPGP1 UQCRQ AKT3 INPP5E SLC35D2 SLC2A9 AKR1B1 GLB1L2 APOBEC3H SLC2A3 CAPN9 OTUD1 SETD3 LRP8 LIPA DCLK2 PFKFB2 CSKMT PTRH1 HSD17B2 KMT5B SLCO4A1 AACS RYK PIK3R5 MKNK1 WEE2 LATS2 ABAT RAPGEF3 SETD7 MAST1 GGT5 PON2 CHKA PLIN1 ADPRM NUDT10 MIP ATP6V1A DHRS3 CHSY1 GNG4 MED27 PAK1 GCHFR B4GALT6 FABP5 RXYLT1 LPO PPM1E NUDT4 AGPS DESI2 B3GNT8 PGM1 FKBP9 GUCY1A1 RRM2 CCL2 GLB1L NPR1 KSR2 ABHD17C CYP26C1 PDXP PIN1 DUSP6 FHIT ETNK2 PHKB D2HGDH AMN TNS2 JAK2 CYP2S1 ALOX15 PIK3R3 ATP6V1E2 KAT6A ADCY7 ACAD11 GALNT14 PIK3CG SLX1B CPTP TYMS MGAT4A NDUFS8 NADK CDK2 CEMIP2 SUOX GDA ADCY1 CAMK1 TRPM2 HEXB PPM1M CDYL2 LYPLA2 GNAI1 ARSD PRKAR2B PIP5KL1 RPL39L MTPAP CAPN11 ERN1 ZDHHC11B IREB2 NME7 CYP27C1 AMPD3 AKT1 SEPHS1 CDC14B ZDHHC11 NDUFA2 NCOA1 GNMT FDX1 ADCY3 SGK3 HACD2 PRDX1 GALNTL6 USP12 PDE1A CDC25B PLPP6 MARK4 DPEP1 SPTLC2 ATP5PF ACVRL1 RPS27A PEX11A SREBF1 LIPE HSD17B7 PTGS2 PRPS1 AGMAT ATP1A3 GLIPR1 RPS25 ARSK PIK3C2G HSD17B14 PANK1 SLC24A1 COQ10A MGAT5B AKR1C3 MAST4 CHST5 ICMT SEC11A BLVRA IRAK3 CDC14A ZDHHC15 LRRK1 TRMT2B EPHX1 DSE PTGR1 MED9 CAMK2B CTPS1 CD320 VNN2 PIK3R6 SERINC1 STX1A ACAT2 DNM1 CAMKK1 CAMK2D GCNT2 CDS2 PTGIR SPNS2 QPCT SULT2A1 GNPTAB SBF2 CDK12 REV1 MDH1B PARP14 ZC3HAV1 SMPDL3B PLCB2 NNT LTB4R2 AGPAT2 PITPNM1 SLC1A3 CAMK1D SETD6 MCAT CERS6 SUMF1 PIP4P2 PRPS2 MED22 SSH1 MED13L CTDSP2 SLCO2B1 SELENON AMT CAMK4 RPL26 SRD5A1 NQO1 SPHK1 HCST ABCC1 DIP2A NAGA EBP ALDH3B2 CHPF RPS3A METTL8 RPL21 AKR1A1 NDUFA8 KDM2A MAN1C1 UXS1 TRUB2 BCR PPM1F MTMR1 ACYP1 DAGLA CDKL4 DYRK2 BLK GPX3 ACBD7 CHAC1 SEC24B SULT1C4 BCKDHB NAALADL1 TBXA2R FDPS GPT2 MOCS3 PRKCB SLC7A3 MAN2C1 ASPNAT NAXE NDUFS6 ACVR1B OTUB2 MTOR ITPR1 SULT2B1 RXRA ADARB1 POMC MED20 LCMT2 NT5C3A THRSP SLC2A6 GSTM2 ENPP2 SLC27A4 RIMKLA PIAS1 EZH2 HDDC2 LTC4S ABHD6 PIGX ST3GAL1 SSH2 CRYL1 CNR1 COXFA4L2 HSD17B11 TIPARP SBK1 METTL2A FMO3 GNA11 CYB5R5 IDS MAP3K8 PRDM8 DHRS11 ATP5ME GUCY1B1 UFSP2 UGDH PLCXD2 ITPKA NEK3 AHR PPM1L ACSL1 GBGT1 CPNE3 BPNT1 NEU4 NOS2 HEXA DPYSL3 PDXK AGPAT3 UPRT HS3ST4 USP32 CYP3A4 ADPGK TLK1 NUDT11 NDUFB6 IRAK1 ISYNA1 MED4 ME3 PKMYT1 CKM UGCG PHF8 ABHD3 PLEKHA6 ZDHHC7 SETD2 ALDH5A1 SLC32A1 SLC9A3 LCT FLT3 USP11 PDK4 NDUFA1 ABHD17B GALNT6 WNK2 HS3ST5 NAGK USP49 LTB4R ACVR1 RIPK1 SPTLC1 HUNK HENMT1 HAL EEF1AKMT3 OXCT1 AS3MT GNA14 STARD3 GNB4 PPT1 CAPN14 LYVE1 PIPOX PITPNM2 SEC11C MID1IP1 NEK5 P4HA1 ATP6V1C2 DGKD ACVR2A LGMN CD38 MAN1A1 PSAT1 FH AAK1 EHHADH PLPPR2 ST3GAL6 PCTP PNMT TPP1 PADI2 STK17B MORC2 TEK FLT4 PIM3 CYP26A1 ADCY6 LHPP PTPN2 PXDN CTDSPL SLC38A2 PSTK MAPK11 AKT2 METTL27 DPYD PRKD3 SLC38A1 ZRANB1 DUSP5 SLC2A7 FYN TBXAS1 STARD5 CPS1 CBS ODC1 BPHL PHGDH SLC12A6 AMPD2 B3GAT2 CGAS ASMT EEF1E1 POC1B-GALNT4 BDH1 MED10 PRKCH SYNJ2 PRMT6 FGFR4 AIFM1 FN3K EYA4 DOLPP1 TMEM91 NSUN2 HACD4 PAFAH1B1 HS3ST3B1 CYB561 ST6GALNAC2 ADH5 TPH2 SQOR ATP6V1C1 STARD3NL CDC25A STK35 MAP4K4 VCAN HACD1 EPHA1 DPY19L4 UQCRC1 FAR2 TEC UPP1 TIPE1 ACAA2 HAAO TXNRD3 PLK3 ACSS2 DUSP3 PIN4 PTGER2 FUT1 PTPRM HSD17B10 NQO2 FES CACNA2D2 ALOX12B MAP3K9 IDO2 MPO CNDP1 PTPN14 SLC7A11 DEGS2 FUT7 ABCG2 F13A1 GPX1 ANPEP PRKCG MAPK1 ST3GAL5 NDST1 JAK1 DAPK1 DCPS VDAC1 ANXA4 TAF1L RARS2 TET2 SULT1A3 PPID TPO GOT1 TENT2 ATP2B4 INPP4B YES1 UQCRC2 RPL30 MATK CDKL1 DNTT LRTOMT PRDX6 EIF2AK4 GDPD5 YARS1 GALNT1 RDH13 ALG8 COX7B

Column: pnas.2423169122.sd07.xlsx-Dataset_S7B-Dataset_S7B_The_Abundance_of_Metabolites_and_Level_of_Metabolic_Gene_Expression_for_TC1_and_TC2_respectively
Genes (604): MINPP1 SLC6A8 NDUFAF4 ACP1 ABHD12B SULT1A4 CMPK2 DHRS7B EBP GLUL NMRAL1 PIP5K1C TAT LPCAT4 HSD17B4 GALNT3 MGAT4C NT5DC4 GALNT14 PRDX6 YRDC GPX1 HK1 RPL26 UROS DYRK1A MTARC1 MAN1B1 CA13 MARS2 RPL10A PIP4P1 ALAD NCEH1 HMOX2 CYB5B UQCRB SLC46A1 IKBKB BPGM USB1 ANXA1 IDH3B TSPOAP1 PAK6 PRDM4 RHAG FDPS VCAN TAOK2 MINDY2 PIM2 PPP5C POLL PTPRU LYVE1 FN3K SYK DHRS12 RPL6 DYRK2 EPHA7 SLC26A4 INPP4B ST6GALNAC4 SLC18A1 SULT1A3 NPL CA2 RPIA UHMK1 TXNRD2 SLC25A37 MTARC2 PYCR1 EIF2AK1 CYP2A6 OSGEP SPCS3 ZDHHC23 DHRS13 RPS24 MAP3K21 LPIN2 RSKR ZNF384 B4GALT1 RPS4X GAL3ST4 RPS27 APOE ACAT1 ACSM3 PPTC7 GNG11 KAT2B NUDT7 DEGS2 B3GNT9 RPL13 MAOA TBXA2R CNDP1 PDE4C PPIL2 SLC7A1 ALPL SLC25A2 GPAT3 LIPH SLC2A9 DPH6 MED18 LIAS GPC2 BRSK2 RIOX2 ADAT1 RIOK3 CMAS ATP5F1E ATAT1 ETFBKMT PDE4B GATM TYK2 RPS27A CHPT1 ENTPD5 FUT3 UCK2 PNPLA4 RPL30 DNMT3A HCCS NAT8 RPS12 FMN1 ACOT4 DKC1 STARD3 SLC18A2 LUM CYP2C9 DHRS1 MAP2K3 MTRR COX6B2 FECH CA14 FUT6 OGDH NUBP2 DIO1 ATP1B4 PROC PTPRM EMP1 CPOX KMT5C NEK9 THEM4 RPL17 CHST13 SLC14A2 CA1 FABP5 ABCC4 CAV1 FARSB UROD AOC1 RPL7 DCK AQP1 AMDHD2 RPN1 RPL31 PIK3C2G PTPRN HSD11B1L PADI3 GFUS RDH12 CDK13 MARK2 PRDX4 B4GALT2 NDUFAF2 RPS8 NUDT4 CYP1B1 UBA52 CDK2 SLX1B PAM CTH SLC52A1 CYP7B1 GLYATL1B GNPTAB FHIT GALNT11 MVK GNB4 MAPK11 COLGALT2 NUDT10 PHOSPHO1 AGPAT4 PUS1 DUSP28 SLC2A12 ABHD14B SLC4A1 GMPPB CHSY3 MSRB3 PTPRR YOD1 PKN3 NAPEPLD TARS2 NDUFA9 AQP7 RPL11 B3GNT8 ALDH1A3 CYP2B6 HMBS NEK3 USP32 PTPN9 HSD17B10 RPS3A PHEX SDS SLC25A32 SLC38A5 SLC6A13 DIO2 HEXB CAPN14 TIE1 OTUD6A MGAT2 SGPP1 GALNT9 OTUD1 MED27 LGMN KMT2A PRKAB2 OTUB1 NAALADL1 PRDX1 SLC22A1 ETNK2 UGGT2 RPL39 GNG12 PDE8B PIK3R1 LIG1 MBOAT1 CNP ACSM5 CACNA1D ABCA1 CYP4V2 NUDT12 SLCO1A2 PGP ALDH3B2 ALAS2 TYMS NT5DC3 CKM SLC22A4 FAM20B ACOXL WDTC1 PLCB1 GLS2 TXNRD3 CES2 PNP MVD F13A1 CERS4 DPH7 PRKACA BMP2K COQ10A HSD17B14 ETHE1 IDS TPTEP2-CSNK1E PIK3CB DPM2 SLC26A6 RPS13 PKLR RPL41 GCNT2 PHKG2 SPTSSA NTRK2 MLXIPL EPHB1 HBB RPL35A SLCO2B1 KSR2 USP17L2 PLD6 GMPR TP53I3 SPHK2 PPIL3 DCN AKT1 MARK3 CYB5D1 FMO2 MYLK3 PLAAT5 WHR1 AACS ALDH3A2 ALDH1L2 SEC11A ABCD4 MED24 RPL14 SLC35D1 QDPR HIPK1 FABP4 MED30 AK1 SGMS1 HS3ST1 CYP4A11 USP9X PARP6 ABCB6 ACHE TECR PYCR3 TTLL10 ABHD14A-ACY1 SULT2B1 TSSK6 DYRK4 PFKFB2 ART4 HAGH METTL1 PPA2 LPL GMDS ERBB4 USP7 DDAH1 TARBP1 PIGL CPNE3 MGST3 ALDH1L1 TNFAIP8 MOCOS MDH1B RPL5 SLC25A4 PARP2 RPL12 RPS25 RPL32 CSNK1G1 PTPRN2 TENT5C TGM2 ACSL6 OSBPL6 GYG2 BLVRB ENPP2 ACAT2 RPL3 GUK1 IARS1 MAPK12 ALDH9A1 SLC2A13 ACOT1 ARSG PLA2G12A DES TKTL1 GPLD1 CHRM3 OTUD4 ITPR1 USP24 PIP4K2A LSG1 ALG11 SLC6A9 KAT5 PTPRS PRDX2 SOD1 NUDT16 APRT MAP3K19 CYBRD1 SLC25A20 COX20 HBA1 ACP5 OTUB2 DSTYK ACE2 PIK3R2 SLC6A3 CYP46A1 RIDA USP38 ME1 TNF ANXA3 COX10 HEXA CMTR1 KDSR DGKB ADH4 CP PHKA1 ATP1B2 USP42 PLA2G10 ACSF2 ACADVL CHAC2 PPIE RGL1 ETFA PHYKPL FTCD FKBP8 PLPP3 CAMK2D HARS2 NOS3 UBB HMGCL RPS23 PIN1 PTPRH EPHB4 ENGASE CHST2 ATP6V0A4 CYP26B1 TRAP1 HSP90AB1 DIMT1 ALDH5A1 SLC30A1 ACAD8 SLCO2A1 MED17 NUDT13 FNTB NDUFAF3 CDKAL1 PARP8 DHDDS RPS7 ZDHHC13 SLC29A4 ATP6V1E2 ADCY5 PKMYT1 GALNT5 TYRO3 ASPDH AMT GCLM CYP27C1 HUNK PPP4C NCOA3 FAXDC2 GUCA1A PEPD B3GLCT ABHD12 SLC6A12 B3GALNT1 DNPH1 PIM1 DUSP18 SLC25A21 SLC7A5 ASNS GCLC TMEM86B PIP5K1B EP300 SLX1A CARM1 GALNT6 ST20-MTHFS SLC2A1 SCO2 THEM5 KDM2B AURKC MAP3K13 SELENBP1 UQCRC1 PM20D1 BMPR1B GRIN2D NDUFV1 MATN1 PTS MAP3K5 FAAH SLC25A14 ACSF3 PKDCC MIA3 ASS1 GLIPR1 GUSB CD36 AIP SEPHS2 TTLL3 RPS6 SLC22A10 NIT2 ACP6 HEMK2 SRM APOBEC3D ALKBH6 PTPN13 ZRANB1 RPL22 HYAL1 ACOX2 OSBPL7 RPL34 TRIO POFUT3 CIAPIN1 AGMAT PLA2G4E EIF2AK4 PPP3CB FAR1 SLC14A1 SLC45A2 GCNT3 PANK2 HDLBP CDO1 HAS1 SPR GPT P3H2 RETSAT NR1I3 RPLP1 NUDT5 PIP4K2C PTPN14 ADARB2 DDT CYP4F11 MARK4 TPST1 SLC1A5 GNE NXN TAF1L MTMR12 RPL21 PTGES3L-AARSD1 NDUFA13 MAN1A1 PDE12 PHLPP2 BHMT2 SLC12A5 SLC27A2 RPLP0 CRLS1 CERS5
